Paper: PMC8881457
Gene lists read by software from the paper's tables and supplementary files (Rummagene). Names were converted to human gene symbols, whatever the organism studied; row order is not kept.

Column: 41420_2022_Article_878.nxml--Gene
Caption: on CFX96 real-time PCR detection system (Bio-Rad, CA, USA) with the primers in Table **1**  Primers of QRT-PCRKIAA1429SIRT1SIRT2SIRT3SIRT4SIRT5SIRT6SIRT7GAPDH
Genes (9): GAPDH, SIRT1, SIRT2, SIRT3, SIRT4, SIRT5, SIRT6, SIRT7, VIRMA
